Source: Rummagene, which extracts columns of genes from supplementary tables. Genes are given as human symbols even where the study used another organism, and not in the table's order.

Genes (9): IFNG, IL26, IL1R1, RPL13A, IL22, ACTB, IL17A, IL4, RORC
Column: DataSheet_1.pdf-3-Gene

Paper: PMC11127564
